Gene lists read by software from the paper's tables and supplementary files (Rummagene). Names were converted to human gene symbols, whatever the organism studied; row order is not kept.

Genes (733): ABCA3, ABCB1, ABCC1, ACTA2, ACVR1, ACVRL1, ADAM10, ADAM9, ADGRL1, ADIPOQ, AIMP2, AKAP12, ALAD, ALCAM, ALDH1A2, ALDH7A1, ALOX5, ALX1, ALX4, AMFR, AMY1A, ANG, ANGPT2, ANXA1, ANXA2, ANXA8, APAF1, AR, ARF6, ARG1, ARHGAP1, ARHGAP10, ARPC2, ASCL2, ATM, ATXN1, AXIN1, AXIN2, AXL, BACE2, BAD, BAK1, BAP1, BAX, BCAR1, BCL10, BCL2, BCL2A1, BCL2L1, BCL6, BCL9, BCL9L, BCR, BHLHE41, BIRC2, BIRC3, BLNK, BMI1, BMP2, BRCA1, BRD4, BRD7, BRF2, BRMS1, BST1, BUB1, BUB1B, C3, CABIN1, CAMK2G, CAMP, CAT, CAV1, CAV2, CBL, CBX5, CCL11, CCL2, CCL3, CCL4, CCL5, CCN1, CCN2, CCN5, CCN6, CCNA2, CCND1, CCND2, CCNE1, CCR1, CCR2, CCR5, CCR6, CCR7, CD14, CD151, CD163, CD24, CD34, CD36, CD4, CD40LG, CD44, CD58, CD59, CD63, CD68, CD74, CD80, CD82, CD86, CD9, CD99L2, CDC25C, CDC42, CDC6, CDH1, CDH11, CDH2, CDH3, CDH6, CDK1, CDK10, CDK2, CDK3, CDK4, CDK5, CDK5R1, CDK6, CDK8, CDK9, CDKN1A, CDKN1B, CDKN1C, CDKN2A, CDKN2B, CDKN2C, CDX1, CDX2, CFAP251, CHD5, CHEK1, CHEK2, CHST10, CHUK, CITED2, CLDN1, CLDN3, CLDN4, CLDN6, CLDN7, CLEC1B, COL13A1, COL1A1, COL1A2, COL4A1, COPS5, COPS6, CPA1, CR1, CRB3, CREB1, CRHR2, CRK, CRKL, CSF1, CSF2, CSF3, CSN2, CSNK2A1, CST3, CST5, CTNNA1, CTNNAL1, CTNNB1, CTSB, CTSD, CTSL, CUL4A, CUL7, CUX1, CX3CR1, CXCL1, CXCL12, CXCL2, CXCL8, CXCR1, CXCR2, CXCR3, CXCR4, CYBA, DAB2, DCLK1, DDA1, DDAH1, DDB2, DDR1, DDR2, DDX3X, DDX5, DIAPH3, DKK1, DKK2, DKK4, DLAT, DLC1, DLD, DLK1, DLL4, DLX2, DNAJB6, DNM1L, DOCK10, DOCK3, DPP4, DUOX2, DUSP6, DVL2, EBNA1BP2, ECE1, EDN1, EEF2, EGF, EGFR, EGR1, EHD2, EHF, ELF3, ELF5, ELK1, ELMO1, ENG, ENO1, EP300, EPAS1, EPCAM, EPO, ERBB2, ERBB3, ERN1, ERRFI1, ESM1, ESR1, ESRP1, ETS1, ETV4, EWSR1, EYA2, EZH2, F2, FANK1, FAS, FBN1, FBXL5, FBXW7, FCGBP, FDXR, FERMT1, FGF1, FGFR4, FHOD1, FLI1, FLOT2, FN1, FOS, FOSL1, FOSL2, FOXA1, FOXC1, FOXC2, FOXF2, FOXK1, FOXM1, FOXO1, FOXO4, FOXQ1, FPR2, FRMD5, FSCN1, FTH1, FUT2, FUT3, FXYD3, FXYD5, FYN, FZD4, FZD5, FZD7, GAB1, GCNT2, GDF9, GFER, GFPT1, GIPC1, GJA1, GJB5, GLI1, GLIS1, GLS, GLS2, GPC3, GPSM2, GRB2, GRHL2, GSC, GSK3B, GZMB, HAS2, HAVCR1, HDAC1, HDAC4, HEY1, HEY2, HGF, HIF1A, HLA-DRB1, HMGA1, HMMR, HMOX1, HNF4A, HNRNPK, HOXA10, HOXA13, HOXB7, HOXB9, HSF1, HSP90AA1, ICAM1, ID1, ID2, ID3, IFNG, IFNL3, IGF1, IGF1R, IGF2, IGFBP3, IGFBP5, IGFBP7, IL10, IL11, IL13, IL15, IL17RD, IL18, IL1A, IL1B, IL21, IL23A, IL2RA, IL32, IL4, IL6, ILF2, ILK, IMMP2L, ING4, INS, INSR, IRAK1, IRF1, IRF2, IRF3, IRF4, IRF5, IRF6, IRF9, ITGA1, ITGA2, ITGA4, ITGA5, ITGA6, ITGA9, ITGAM, ITGB1, ITGB3, ITGB4, ITGB6, ITK, JAG1, JAK1, JAK2, JUN, JUNB, KCTD11, KDM1A, KDM4C, KDM5A, KDM5B, KDM5C, KDM6B, KDM8, KDR, KHDRBS1, KIF16B, KIT, KLF11, KLF17, KLF4, KLF5, KLF8, KMT2B, KMT2D, KMT5A, KRAS, KRT14, KRT18, KRT19, KRT7, KRT8, L1CAM, L1TD1, LAMB1, LAMC2, LATS1, LATS2, LBX1, LCK, LCN2, LEF1, LEPR, LGALS1, LGALS3, LGALS4, LGALS9, LGR4, LGR5, LHX2, LIN28A, LLGL1, LMO4, LMX1A, LOX, LRIG1, LRP1, LSR, LYN, LYPD3, MACC1, MAL2, MAML2, MAML3, MAP2K1, MAP2K2, MAP3K4, MAP3K7, MAPK14, MAPK3, MAPK8, MAPT, MCAM, MCL1, MDC1, MDM2, MDM4, MECOM, MED1, MED30, MEFV, MEMO1, MEOX2, MET, MGAT5, MIF, MKI67, MLH1, MME, MMP1, MMP2, MMP3, MMP9, MPO, MPZL2, MS4A3, MSGN1, MSH3, MSH6, MST1, MSX1, MSX2, MTA1, MTA2, MTA3, MTOR, MTSS1, MUC1, MUC16, MUC4, MYBL2, MYC, MYCN, MYH11, MYL2, NACC1, NANOG, NBN, NCAM1, NCF1, NCOA3, NDRG1, NDUFS3, NECTIN1, NECTIN4, NEDD9, NET1, NFE2L2, NFKB1, NFKB2, NGF, NGFR, NHEJ1, NID1, NKX6-1, NME1, NOP56, NOS2, NOTCH1, NOTCH2, NOX1, NOX4, NR1H4, NR4A1, NR5A1, NRP2, NT5E, NTF3, NUCLEOLIN, NUDT1, NUMB, OCLN, OLA1, OLFM4, OLIG1, ORAI1, OSM, OSR1, OVOL1, OVOL2, PAK1, PAK6, PARK7, PBXIP1, PECAM1, PIK3R1, PITPNM3, PKP2, POLD3, POLR2C, POU5F1, PPP4R3A, PRDM1, PROM1, PRRX1, PSMC6, PTGER2, PTGER4, PTGS1, PTGS2, PTK2, PTPN11, PXN, RAB1A, RAB25, RAB31, RAB5A, RAB7A, RAC1, RAD17, RAD52, RAF1, RALB, RAN, RAP1A, RAPH1, RB1, RBL1, RBL2, RECQL, REL, RELA, RELB, RFX2, RHOA, RNASE3, RND1, RND3, RNF38, RNF8, ROBO1, ROCK1, ROCK2, ROMO1, ROR1, ROR2, RPS6KB1, RUNX1, RUNX2, RUNX3, RXRA, RXRB, S100A10, S100A11, S100A4, S100B, SALL4, SAPCD2, SATB1, SCD, SCD5, SDC1, SDC2, SDC3, SDCBP, SELE, SERPINB3, SESN1, SESN2, SETD2, SHC1, SIAH1, SIK1, SIK2, SIVA1, SIX1, SKP2, SLC39A10, SLC7A5, SLIT2, SMAD2, SMAD3, SMAD4, SMARCC1, SMC1A, SMO, SMURF2, SNAI1, SNAI2, SND1, SOCS1, SOCS2, SOCS3, SOD1, SOD2, SOS1, SOX10, SOX12, SOX17, SOX2, SOX3, SOX5, SOX9, SP1, SP3, SPHK1, SPINT1, SPP1, SPRED2, SPRY1, SPRY2, SPRY4, SQSTM1, SRC, SREBF2, SRF, SSX2, STAT3, STAT5A, STAT5B, STK11, SYK, TAB1, TAOK2, TBK1, TBX2, TCF3, TCF4, TERF2, TGFA, TGFB1, TGFB1I1, TGFB2, TGFB3, TGFBR1, TGM2, THBD, THBS1, TIMP2, TIMP4, TJP1, TJP2, TJP3, TNC, TNF, TNFSF13B, TNK2, TOP1, TOP2A, TP53, TP63, TP73, TTF1, TWIST1, TWIST2, TXN, TXN2, UBQLN1, UBXN2B, VCAM1, VDR, VEGFA, VEGFB, VEGFC, VEGFD, VHL, VIM, VMP1, VRK1, VTN, WDR5, WIF1, WNK1, WNT1, WNT4, WNT5A, WT1, XRCC2, XRCC4, XRN1, XRN2, YAP1, YY1, ZEB1, ZEB2
Column: aging-11-102459-s003..docx-0-Supplementary_Table_S1_756_EMT-related_genes_identified_by_text-mining_in_this_study
Caption: types (Figure 2A). A total of 20 miRNAs and 736 protein-coding genes were identified (**Supplementary Table 1**)

Paper: PMC6914426
